Source: Rummagene, which extracts columns of genes from supplementary tables. Genes are given as human symbols even where the study used another organism, and not in the table's order.

Genes (11): ACTN4 BRWD1 CD1E HYPK ITGB7 LOC400499 MTHFD2 THBS2 TMCO1 TMPRSS13 WFS1
Column: 41598_2024_Article_80422.nxml-Table_1-Gene

Paper: PMC11725579
